Paper: PMC11256541
Gene lists read by software from the paper's tables and supplementary files (Rummagene). Names were converted to human gene symbols, whatever the organism studied; row order is not kept.

Column: main.nxml-Table_1-Target
Genes (10): PVRIG CD40 TNFRSF4 CD274 TNFRSF9 TNFRSF18 TIGIT ICOS CTLA4 IDO1
